Source: Rummagene, which extracts columns of genes from supplementary tables. Genes are given as human symbols even where the study used another organism, and not in the table's order.

Genes (27): CSF1, CYLD, FCGR2B, FHL2, FOS, IFNGR2, ITGB3, JUNB, JUND, LCP2, MAPK11, MITF, NFKB1, NFKB2, NFKBIA, NOX1, PIK3CA, RELA, RELB, SOCS1, SOCS3, SQSTM1, STAT1, TAB2, TNF, TRAF2, TRAF6
Column: 42003_2025_8047_MOESM3_ESM.xlsx-Fig_S6a_bottom-Unnamed_10

Paper: PMC12015293
